Paper: PMC8670726
Source: Rummagene, which extracts columns of genes from supplementary tables. Genes are given as human symbols even where the study used another organism, and not in the table's order.

Column: v1.xml-Table_2-Protein
Genes (18): CHI3L1, IL9, MYC, IL33R, EGF, CA3, FYN, TIMP3, WNT7A, CA2, CD86, IL6, CCL5, PDGFC, FGF23, BTK, CXCL11, LCN2

Column: v1.xml-Table_3-Protein
Genes (14): IL9, PDGFC, EGF, IL6, TIMP3, BTK, FGF23, MYC, CA2, WNT7A, IL33R, CCL5, CD86, CXCL11
